Source: Rummagene, which extracts columns of genes from supplementary tables. Genes are given as human symbols even where the study used another organism, and not in the table's order.

Genes (646): ADNP AFF1 AFF4 AGO1 AHR ALOX5 AR ARHGAP35 ARID1B ARID2 ARID3A ARID4B ARID5B ARNT ASH1L ASXL1 ATF1 ATF2 ATF3 ATF4 ATF6 ATF7 ATRX BACH1 BACH2 BAHCC1 BAP1 BATF BATF3 BCL11A BCL11B BCL3 BCL6 BCLAF1 BCOR BCORL1 BHLHE40 BICRA BMI1 BPTF BRCA1 BRD2 BRD3 BRD4 BRD7 BRD9 BRF1 BUB3 CAMTA2 CARM1 CBFA2T2 CBFA2T3 CBFB CBX1 CBX3 CBX5 CBX8 CC2D1A CCND2 CCNT2 CD74 CDC5L CDC73 CDK12 CDK7 CDK8 CDK9 CEBPA CEBPB CEBPD CEBPG CEBPZ CGGBP1 CHAF1A CHAMP1 CHCHD3 CHD1 CHD2 CHD7 CIITA CPSF3 CREB1 CREB3 CREB3L1 CREB5 CREBBP CREM CSDE1 CSTF2 CTBP1 CTBP2 CTCF CTCFL CTNNB1 CUX1 CXXC1 CXXC5 DACH1 DDIT3 DDX20 DEAF1 DEK DIDO1 DLX4 DNMT1 DOT1L DPF2 E2F1 E2F3 E2F4 E2F5 E2F6 E2F7 E2F8 E4F1 EBF1 EED EGR1 EHMT2 ELF1 ELF2 ELF4 ELK1 ELK3 EMSY EP300 EP400 ERF ERG ESR2 ESRRA ESRRB ETS1 ETV1 ETV3 ETV5 ETV6 EWSR1 EZH1 EZH2 FIP1L1 FLI1 FOS FOSL1 FOSL2 FOXA1 FOXA3 FOXC1 FOXJ2 FOXJ3 FOXK1 FOXK2 FOXM1 FOXO1 FOXO4 FOXP1 FOXP3 FUS GABPA GABPB1 GABPB2 GATA1 GATA2 GATA3 GATAD2A GATAD2B GFI1 GFI1B GMEB1 GTF2A2 GTF2B GTF2E2 GTF2F1 GTF2I GTF3C1 HBP1 HCFC1 HDAC1 HDAC2 HDAC3 HDAC4 HDAC6 HDAC8 HDGF HES1 HEY1 HIC1 HINFP HIVEP1 HLTF HMBOX1 HMG20B HMGA1 HMGN1 HMGN3 HNRNPC HNRNPH1 HNRNPK HNRNPL HNRNPLL HNRNPUL1 HOXA9 HOXB6 HOXB8 HSF1 HSF4 HSP90B1 ID3 IKZF1 IKZF2 IKZF3 ILF3 INTS10 INTS11 INTS13 INTS15 INTS6 IRF1 IRF2 IRF2BP2 IRF3 IRF4 IRF5 IRF8 IRF9 JDP2 JMJD1C JUN JUNB JUND KAT2A KAT5 KAT8 KDM1A KDM2B KDM3A KDM4A KDM4B KDM5A KDM5B KDM6A KDM6B KHSRP KLF1 KLF10 KLF13 KLF16 KLF4 KLF5 KLF6 KMT2A KMT2B KMT2D L3MBTL2 LARP7 LDB1 LEF1 LEO1 LMO2 LMO3 LYL1 MAF MAFB MAFF MAFG MAFK MAML1 MAPK14 MAX MAZ MBD1 MBD2 MCM2 MEAF6 MECOM MED1 MED12 MED26 MEF2A MEF2B MEF2C MEF2D MEIS1 MEIS2 MEN1 METTL14 METTL3 MGA MIER1 MITF MLLT1 MLLT3 MLX MLXIP MNT MTA1 MTA2 MTA3 MTF2 MXD1 MXI1 MYB MYBL2 MYC MYCN MYH11 MYNN NAB2 NBN NCOA1 NCOA2 NCOA6 NCOR1 NCOR2 NELFA NELFE NETO2 NEUROD1 NFATC1 NFATC2 NFATC3 NFE2 NFE2L1 NFE2L2 NFIC NFKB1 NFKB2 NFKBIZ NFRKB NFXL1 NFYA NFYB NIPBL NKRF NONO NOTCH1 NPM1 NR1H2 NR2C1 NR2C2 NR2F1 NR2F2 NR2F6 NR3C1 NR4A1 NRF1 NUFIP1 OBI1 OGA ORC2 OTX1 PAF1 PATZ1 PAX5 PAX8 PBRM1 PBX1 PBX2 PBX3 PCBP1 PCBP2 PHB1 PHB2 PHF20 PHF21A PHF8 PHTF2 PKNOX1 PLAG1 PML POU2AF1 POU2F1 POU2F2 POU5F1 PRAME PRDM1 PRDM10 PRDM11 PRDM15 PRKCQ PRMT5 PRPF4 PSIP1 PTBP1 PTTG1 PYGO2 RAD21 RAD51 RAG1 RAG2 RARA RB1 RBBP5 RBFOX2 RBM14 RBM15 RBM22 RBM25 RBM39 RBPJ RCOR1 REL RELA RELB REST RFX1 RFX5 RFX7 RHOXF2B RLF RNF2 RREB1 RUNX1 RUNX1T1 RUNX2 RUNX3 RUVBL2 RXRA SAFB SAP30 SCML2 SETD1A SETDB1 SHOX2 SIN3A SIN3B SIRT1 SIRT6 SIX5 SKI SKIL SLFN5 SMAD1 SMAD2 SMAD3 SMAD4 SMAD5 SMARCA4 SMARCA5 SMARCB1 SMARCC1 SMARCC2 SMARCE1 SMC1A SMC1B SMC3 SNAPC5 SNIP1 SON SOX6 SP1 SP140 SP2 SPI1 SREBF1 SREBF2 SRF SRSF1 SRSF3 SRSF4 SSRP1 STAG1 STAG2 STAG3 STAT1 STAT2 STAT3 STAT4 STAT5A STAT5B SUMO2 SUPT5H SUZ12 TAF1 TAF3 TAF5L TAF7 TAF9B TAL1 TARDBP TBL1XR1 TBL1Y TBP TBPL1 TBX18 TBX21 TCF12 TCF3 TCF4 TCF7 TCF7L2 TCFL5 TEAD1 TEAD2 TEAD4 TERF1 TET2 TFAP4 TFCP2 TFDP1 TFE3 TFEB THAP1 THAP12 THAP7 THRAP3 THRB TLE3 TLX1 TLX3 TOE1 TOX4 TP53 TP63 TP73 TRIM22 TRIM24 TRIM25 TRIM28 TRIP13 TWIST1 U2AF1 UBR5 UBTF USF1 USF2 USP7 VDR VEZF1 WAPL WAS WDR5 WRNIP1 XBP1 XPO1 XRCC3 XRCC5 YAP1 YBX3 YY1 ZBED1 ZBTB11 ZBTB12 ZBTB16 ZBTB17 ZBTB2 ZBTB26 ZBTB33 ZBTB4 ZBTB40 ZBTB5 ZBTB7A ZBTB8A ZBTB9 ZC3H11A ZC3H4 ZC3H8 ZEB1 ZEB2 ZFP3 ZFP30 ZFP36 ZFP64 ZFP91 ZFX ZHX1 ZIC2 ZKSCAN1 ZKSCAN8 ZMIZ1 ZMYM3 ZNF12 ZNF134 ZNF143 ZNF146 ZNF148 ZNF174 ZNF175 ZNF184 ZNF197 ZNF207 ZNF212 ZNF215 ZNF217 ZNF23 ZNF239 ZNF24 ZNF250 ZNF253 ZNF257 ZNF263 ZNF274 ZNF280B ZNF281 ZNF282 ZNF3 ZNF311 ZNF316 ZNF318 ZNF319 ZNF341 ZNF347 ZNF354B ZNF366 ZNF384 ZNF395 ZNF397 ZNF398 ZNF407 ZNF41 ZNF445 ZNF449 ZNF507 ZNF512 ZNF518B ZNF551 ZNF561 ZNF57 ZNF583 ZNF584 ZNF586 ZNF589 ZNF592 ZNF639 ZNF644 ZNF655 ZNF668 ZNF687 ZNF695 ZNF696 ZNF7 ZNF700 ZNF717 ZNF740 ZNF76 ZNF764 ZNF766 ZNF768 ZNF77 ZNF780A ZNF83 ZNF830 ZNF84 ZSCAN29 ZSCAN32 ZZZ3
Column: media-5.xlsx-Enrichment_Gained_Sites-Epitope

Genes (728): ADNP AFF1 AFF4 AGO1 AGO2 AHR AICDA ALOX5 AR ARHGAP35 ARID1B ARID2 ARID3A ARID3B ARID4B ARID5B ARNT ASH1L ASH2L ASXL1 ATF1 ATF2 ATF3 ATF4 ATF6 ATF7 ATRX BACH1 BACH2 BAHCC1 BAP1 BATF BATF3 BCL11A BCL11B BCL3 BCL6 BCLAF1 BCOR BCORL1 BDP1 BHLHE40 BICRA BMAL1 BMI1 BPTF BRCA1 BRD2 BRD3 BRD4 BRD7 BRD9 BRF1 BUB3 CAMTA2 CARM1 CAVIN1 CBFA2T2 CBFA2T3 CBFB CBX1 CBX2 CBX3 CBX4 CBX5 CBX8 CC2D1A CCND2 CCNT1 CCNT2 CD74 CDC5L CDC73 CDK12 CDK7 CDK8 CDK9 CEBPA CEBPB CEBPD CEBPE CEBPG CEBPZ CGGBP1 CHAF1A CHAMP1 CHCHD3 CHD1 CHD2 CHD4 CHD7 CIITA CLOCK COPS2 CPSF3 CREB1 CREB3 CREB3L1 CREB5 CREBBP CREM CSDE1 CSTF2 CTBP1 CTBP2 CTCF CTCFL CTNNB1 CUX1 CXXC1 CXXC5 DACH1 DAXX DDIT3 DDX20 DDX55 DEAF1 DEK DIDO1 DNMT1 DOT1L DPF2 E2F1 E2F3 E2F4 E2F5 E2F6 E2F7 E2F8 E4F1 EBF1 EED EGR1 EGR2 EHMT2 ELF1 ELF2 ELF4 ELK1 ELK3 ELL2 EMSY EP300 EP400 EPAS1 ERF ERG ESR2 ESRRA ETS1 ETS2 ETV1 ETV3 ETV5 ETV6 EZH1 EZH2 FIP1L1 FLI1 FMR1 FOS FOSL1 FOSL2 FOXA1 FOXA3 FOXC1 FOXJ2 FOXJ3 FOXK1 FOXK2 FOXM1 FOXO1 FOXO4 FOXP1 FOXP3 FUS GABPA GABPB1 GABPB2 GATA1 GATA2 GATA3 GATAD2A GATAD2B GFI1 GFI1B GMEB1 GTF2A2 GTF2B GTF2E2 GTF2F1 GTF2I GTF3C1 HBP1 HBZ HCFC1 HDAC1 HDAC2 HDAC3 HDAC4 HDAC6 HDAC8 HDGF HES1 HEY1 HIC1 HIC2 HIF1A HINFP HIVEP1 HLTF HMBOX1 HMG20B HMGA1 HMGN1 HMGN3 HNRNPC HNRNPH1 HNRNPK HNRNPL HNRNPLL HOMEZ HOXA9 HOXB6 HOXB8 HSF1 HSF2 HSF4 HSP90B1 ID3 IFI16 IKZF1 IKZF2 IKZF3 ILF3 ILK ING4 INO80 INTS10 INTS11 INTS13 INTS15 INTS6 IRF1 IRF2 IRF2BP2 IRF3 IRF4 IRF5 IRF8 IRF9 JADE3 JDP2 JMJD1C JUN JUNB JUND KANSL3 KAT2A KAT2B KAT5 KAT7 KAT8 KDM1A KDM2B KDM3A KDM4A KDM4B KDM5A KDM5B KDM6A KDM6B KHSRP KLF1 KLF10 KLF13 KLF16 KLF4 KLF5 KLF6 KMT2A KMT2B KMT2D L3MBTL2 LARP7 LDB1 LEF1 LEO1 LMNA LMNB1 LMO2 LMO3 LYL1 MAF MAF1 MAFB MAFF MAFG MAFK MAML1 MAPK14 MAU2 MAX MAZ MBD1 MBD2 MCM2 MCM3 MCM5 MCM7 MEAF6 MECOM MED1 MED12 MED26 MEF2A MEF2B MEF2C MEF2D MEIS1 MEIS2 MEN1 METTL14 METTL3 MGA MIER1 MITF MLLT1 MLLT3 MLLT6 MLX MLXIP MNT MORC2 MTA1 MTA2 MTA3 MTF1 MTF2 MXD1 MXI1 MYB MYBL2 MYC MYCN MYH11 MYNN NAB2 NBN NCOA1 NCOA2 NCOA4 NCOA6 NCOR1 NCOR2 NELFA NELFE NETO2 NEUROD1 NFATC1 NFATC2 NFATC3 NFE2 NFE2L1 NFE2L2 NFIC NFIX NFKB1 NFKB2 NFKBIZ NFRKB NFXL1 NFYA NFYB NIPBL NKRF NONO NOTCH1 NOTCH3 NPM1 NR0B1 NR1H2 NR2C1 NR2C2 NR2F1 NR2F2 NR2F6 NR3C1 NR4A1 NRF1 NUFIP1 OBI1 OGA ORC2 OTX1 PAF1 PATZ1 PAX5 PAX8 PBRM1 PBX1 PBX2 PBX3 PCBP1 PCBP2 PHB1 PHB2 PHF20 PHF21A PHF6 PHF8 PHTF2 PKNOX1 PLAG1 PML POLA1 POU2AF1 POU2F1 POU2F2 POU5F1 PPARD PPARG PRAME PRDM1 PRDM10 PRDM11 PRDM15 PRKCQ PRMT5 PRPF4 PSIP1 PTBP1 PTTG1 PYGO2 RAD21 RAD51 RAG1 RAG2 RARA RB1 RBBP5 RBFOX2 RBM14 RBM15 RBM22 RBM25 RBM34 RBM39 RBPJ RCOR1 REL RELA RELB REST RFX1 RFX5 RFX7 RHOXF2B RING1 RLF RNF2 RPA2 RREB1 RUNX1 RUNX1T1 RUNX2 RUNX3 RUVBL2 RXRA SAFB SAFB2 SAP30 SCML2 SETD1A SETDB1 SFPQ SHOX2 SIN3A SIN3B SIRT1 SIRT6 SIX5 SKI SKIL SLFN5 SMAD1 SMAD2 SMAD3 SMAD4 SMAD5 SMARCA4 SMARCA5 SMARCB1 SMARCC1 SMARCC2 SMARCE1 SMC1A SMC1B SMC3 SNIP1 SNRNP70 SON SOX11 SOX6 SP1 SP140 SP2 SPI1 SRCAP SREBF1 SREBF2 SRF SRSF1 SRSF3 SRSF4 SRSF7 SSRP1 STAG1 STAG2 STAG3 STAT1 STAT2 STAT3 STAT4 STAT5A STAT5B SUMO2 SUPT20H SUPT5H SUZ12 TAF1 TAF15 TAF1C TAF3 TAF5L TAF7 TAF9B TAL1 TARDBP TASOR TBL1XR1 TBL1Y TBP TBPL1 TBX18 TBX21 TCF12 TCF15 TCF3 TCF4 TCF7 TCF7L2 TCFL5 TEAD1 TEAD2 TEAD4 TERF1 TERF2 TET2 TFAM TFAP4 TFCP2 TFDP1 TFE3 TFEB THAP1 THAP12 THAP7 THRA THRAP3 THRB TLE3 TLX1 TLX3 TOE1 TOP1 TOP2B TOX4 TP53 TP63 TP73 TRIM22 TRIM24 TRIM25 TRIM28 TRIP13 TSC22D4 TSHZ1 TWIST1 U2AF1 UBR5 UBTF USF1 USF2 USP7 VDR VEZF1 WAPL WAS WDR5 WRNIP1 XBP1 XPO1 XRCC3 XRCC5 YAP1 YBX1 YBX3 YY1 ZBED1 ZBTB11 ZBTB12 ZBTB16 ZBTB17 ZBTB2 ZBTB26 ZBTB33 ZBTB34 ZBTB4 ZBTB40 ZBTB5 ZBTB7A ZBTB8A ZBTB9 ZC3H11A ZC3H4 ZC3H8 ZEB1 ZEB2 ZFP1 ZFP3 ZFP36 ZFP64 ZFP91 ZFX ZHX1 ZIC2 ZKSCAN1 ZKSCAN3 ZKSCAN8 ZMIZ1 ZMYM3 ZNF12 ZNF133 ZNF134 ZNF140 ZNF143 ZNF146 ZNF148 ZNF165 ZNF175 ZNF184 ZNF197 ZNF207 ZNF212 ZNF215 ZNF217 ZNF23 ZNF239 ZNF24 ZNF250 ZNF257 ZNF263 ZNF274 ZNF280A ZNF280B ZNF281 ZNF282 ZNF3 ZNF311 ZNF316 ZNF318 ZNF319 ZNF324 ZNF341 ZNF354B ZNF354C ZNF366 ZNF384 ZNF395 ZNF397 ZNF398 ZNF407 ZNF408 ZNF41 ZNF410 ZNF436 ZNF444 ZNF445 ZNF449 ZNF507 ZNF512 ZNF518B ZNF561 ZNF57 ZNF583 ZNF584 ZNF586 ZNF589 ZNF592 ZNF622 ZNF639 ZNF644 ZNF655 ZNF668 ZNF687 ZNF696 ZNF699 ZNF7 ZNF700 ZNF707 ZNF717 ZNF740 ZNF75A ZNF76 ZNF764 ZNF766 ZNF768 ZNF77 ZNF778 ZNF780A ZNF79 ZNF83 ZNF830 ZNF84 ZSCAN29 ZSCAN32 ZZZ3
Column: media-5.xlsx-Enrichment_Lost_Sites-Epitope

Paper: PMC11956963
